Paper: PMC11499931
Source: Rummagene, which extracts columns of genes from supplementary tables. Genes are given as human symbols even where the study used another organism, and not in the table's order.

Column: 41598_2024_73682_MOESM2_ESM.xlsx-Sheet1-Unnamed_0
Genes (8): SCD PLIN2 ACSL6 PLIN1 RXRG HMGCS2 LPO ACAT1
